Gene lists read by software from the paper's tables and supplementary files (Rummagene). Names were converted to human gene symbols, whatever the organism studied; row order is not kept.

Genes (27): TNNI3 MYOZ2 FHL2 ACTC1 RYR2 MYL3 JPH2 TNNC1 NEXN TCAP OBSCN TPM1 FHOD3 VCL MYBPC3 MYH6 MYL2 MYPN PLN TNNT2 ANKRD1 FLNC TTN MYH7 ALPK3 ACTN2 CSRP3
Column: biomedicines-12-00682.nxml-Table_1-Gene_Abbreviation

Paper: PMC10968563
